Paper: PMC11011681
Source: Rummagene, which extracts columns of genes from supplementary tables. Genes are given as human symbols even where the study used another organism, and not in the table's order.

Column: ijms-25-03831.nxml-Table_2-Gene_Regulation_in_Psoriasis
Genes (11): CARD14, DLGAP4, CYP2S1, S100A9, ECE1, MAN1C1, KAZN, PTPN22, SELENBP1, BCAP31, AGO2
